Source: Rummagene, which extracts columns of genes from supplementary tables. Genes are given as human symbols even where the study used another organism, and not in the table's order.

Genes (9): PECAM1 ALCAM CD200 CD34 CD274 THY1 NGFR NT5E CD36
Column: pharmaceutics-14-02126.nxml--Function
Caption: Mesenchymal stem cell (MSC) markers, ASC markers, differentiation capacity, immune regulation, and wound healing (**Table 1**)  ASCs surface marker expressionMSC markersCD73CD90ASC markersCD34CD31Differentiation capacityCD201CD36Immune regulationCD200CD274Wound healingCD166CD271

Paper: PMC9608503
